Gene lists read by software from the paper's tables and supplementary files (Rummagene). Names were converted to human gene symbols, whatever the organism studied; row order is not kept.

Genes (70): GSTA2 UGT1A7 GSTM3 UGT2B10 UGT1A6 GSTA4 ABCC5 KCNAB2 AKR7A3 UGT2A1 GSTP1 GSTM1 NQO1 UGT1A5 AKR1B1 GSTM5 UGT2B28 AKR1E2 UGT3A1 UGT1A4 ABCC3 AKR7A2 AKR1B15 UGT8 AKR1C2 GSTO1 ABCC10 GSTO2 AKR1C3 ABCC11 GSTA5 GCLC FTL GSTM4 ABCC6 UGT2B7 AKR1A1 UGT1A1 UGT1A10 UGT2B15 UGT1A3 KCNAB3 GSTZ1 UGT2B11 ABCC2 GSTT2B ABCC12 ABCC9 UGT2B17 HPGDS UGT1A8 CFTR GSTA3 UGT1A9 AKR1C1 UGT2A2 UGT2B4 ABCC4 AKR1C4 GSTT2 GSTA1 GSTT1 KCNAB1 AKR1B10 ABCC8 ABCC1 UGT3A2 UGT2A3 GSTM2 AKR1D1
Column: 41598_2019_Article_47350.nxml--Gene
Caption: Lawsone revealed that genes related to psoriasis, dermatitis and inflammation were also affected (Table **4**)  Psoriasis and dermatitis differentialy regulated genesIFIT1MX1ISG15IFIT3IFI6IFI44EPSTI1IFNKTOP2AIFIH1PPP1R3CSAMD9LIGFBP3PARP9MKI67OAS2SOCS1EFNB2OAS1CTSL2DDX58IRF9PDK4SYNE2CSPG4SGK1IFI44LEIF2AK2RTP4KRT15SPC25ANXA1LAMP3CAV1CCL27DSG1SP100STAT1TAGLNGJB2PBKCCNA2TIMP3ANXA2GBP2IL15AHNAKJUNID4IL33TLR3OPTNSLC6A2JAK2NR3C1PTRFBLNKCAMK2N1P4HA2FGF7IFIT5MX2USP18TRIM21OAS3ITSN2IFI35BATF2PNPT1PMLMAP3K9FIGFDUSP2S100A8ALOX12BEGR1MANFCST6CPNE7POMCFSCN1PPIFPGDCSKMPHOSPH6FABP5CBR1CHRM1TNXBS100A9WNT5ALCN2AhRRAREGIFI30HMOX1MMP1GALIL1ASPRR1AIL36GEPHX1ARG1SERPINB3EREGSERPINB4ALDH1A3TGM3SLC45A4SECTM1SPRR2CIL1BCYP1A1CYP1B1

Genes (87): LCE2C KRT8 LCE1F KRT27 KRT26 LCE1B S100A13 LCE4A KRT76 KRT5 LCE1E S100A12 KRT15 SPRR2B SPRR3 LCE3C KRT4 S100A16 RPTN LCE2A S100A9 LCE6A KRT18 LCE3E KRT10 KRT24 LCE3D KRT6A KRT73 SPRR2A KRT3 SPRR2F KRT12 SPRR2D KRT71 TCHHL1 KRT7 S100A3 S100A5 KPLCE CRCT1 KRT19 KRT75 KRT74 SPRR1B LCE3B KRT78 SPRR2G KRT14 S100A2 LCE2B LCE2D KRT16 KRT13 KRT80 KRT28 KRT23 KRT20 LCE1C KRT6C LCE1A LCE1D KRT77 S100A7 S100A6 LCE3A S100A1 SPRR2E SPRR4 SPRR1A KRT72 S100A8 IVL KRT25 S100A4 FLG LCE5A FLG2 TCHH KRT6B S100A11 S100A10 S100A14 KRT79 KRT2 KRT17 HRNR
Column: 41598_2019_Article_47350.nxml--Unnamed_0

Genes (112): S100A8 GJB2 CSPG4 IL15 PGD FSCN1 TLR3 NR3C1 SLC6A2 SLC45A4 OAS3 TAGLN PARP9 SYNE2 RTP4 USP18 GAL SP100 SGK1 RIGI EREG EIF2AK2 TGM3 VEGFD DUSP2 IFNK MANF IFIT5 IL1B JAK2 ALDH1A3 PPP1R3C SECTM1 FGF7 CHRM1 MPHOSPH6 GBP2 MAP3K9 IL1A IFI30 LAMP3 AREG BATF2 DSG1 KRT15 CBR1 P4HA2 FABP5 IFI6 TIMP3 JUN PNPT1 S100A9 ANXA2 ARG1 IFIT3 SPRR1A IFIH1 OAS2 PML EFNB2 TRIM21 CST6 IL33 OAS1 POMC PPIF TOP2A CPNE7 SPC25 IFIT1 MKI67 SAMD9L IL36G PDK4 CAVIN1 ALOX12B BLNK IGFBP3 CTSV TNXB HMOX1 MX2 SERPINB4 IRF9 IFI35 IFI44 EGR1 EPSTI1 STAT1 ANXA1 MX1 CAMK2N1 CYP1A1 CCNA2 ISG15 AHNAK SERPINB3 CYP1B1 EPHX1 MMP1 CCL27 ITSN2 CAV1 OPTN PBK WNT5A ID4 SOCS1 CSK LCN2 IFI44L
Column: 41598_2019_Article_47350.nxml--Symbol

Paper: PMC6659674
